Paper: PMC13615534
Source: Rummagene, which extracts columns of genes from supplementary tables. Genes are given as human symbols even where the study used another organism, and not in the table's order.

Column: ctn_supplementary_bbag525.docx-1-Genes
Genes (35): RAB18 STAT5A LMO2 IRF1 DBP MEF2D SF1 CENPB HDAC3 RAN PSMC2 FIP1L1 MLLT10 GLI4 DNMT1 PLAGL1 SP1 ZBTB1 MIOS ABCF2 CTNNB1 DDIT3 PARP1 NR1H2 HP1BP3 KDM5A STAT2 ADNP ETV6 E2F4 FLI1 ATF6 NR3C1 STAT1 USP39

Column: ctn_supplementary_bbag525.docx-2-Genes
Genes (5): NFYA HMGA1 NFATC1 BPTF EZR

Column: ctn_supplementary_bbag525.docx-3-Genes
Genes (6): ZNF24 SF3B1 FOXO3 KLF13 MAPK1 NUCB1
